Paper: PMC11407055
Gene lists read by software from the paper's tables and supplementary files (Rummagene). Names were converted to human gene symbols, whatever the organism studied; row order is not kept.

Column: main.nxml-Table_1-GENES
Genes (6): AKT1 BAX BCL2 EGFR GAPDH TP53

Column: mmc1.docx-0-PDB_CODE
Genes (27): AKT1 BCL2 CXCR4 EGFR ERBB2 ESR1 GSK3B HIF1A HSP90AB1 IL1B JAK2 KDR MAP2K1 MAPK14 MAPK3 MCL1 MMP2 MMP9 MTOR NFKB1 PPARA PPARG PRKCA PTGS2 STAT3 TLR4 TNF

Column: mmc3.xlsx-EARP_gene_targets-SHBG
Genes (521): AAK1 ABCB1 ABCC1 ABCG2 ACACA ACACB ACHE ACOX1 ACP1 ACVRL1 ADA ADAM10 ADH1A ADH1B ADH1C ADH7 ADORA1 ADORA2A ADORA2B ADORA3 ADRA1A ADRA1B ADRA2A ADRA2B ADRA2C ADRB1 ADRB2 AGTR1 AHCY AKR1B10 AKR1C1 AKR1C2 AKR1C3 AKR1D1 ALOX5 ALOX5AP ALPL ANPEP APOB APP AR ARG2 ATG4B ATIC ATP12A AURKB AURKC AVPR1A AVPR2 BACE1 BBS1 BBS2 BCAT2 BCHE BCL2 BCL2A1 BCL9 BMP2K BRD2 BRD3 BRD4 BTN3A1 C3AR1 C5AR1 CA1 CA12 CA2 CA3 CA4 CA9 CACNA1B CACNA1H CAMK2D CAPN1 CASP6 CASP8 CASR CBX4 CCKAR CCR1 CCR2 CCR5 CCR8 CD38 CD81 CDC25A CDC25B CDC25C CDK1 CDK2 CDK5 CDK7 CDKN2D CES1 CES2 CETP CFTR CHEK1 CHKA CHRM1 CHRM2 CHRM3 CHRM4 CHRM5 CHRNA7 CHRNB1 CHRNB4 CLK1 CLK2 CLK4 CNR1 CNR2 CNRIP1 CPT2 CRHR1 CSNK2A2 CSNK2A3 CTRC CTSB CTSD CTSG CTSK CTSL CXCR3 CXCR4 CYP17A1 CYP19A1 CYP24A1 CYP26A1 CYP27B1 CYP2A6 CYP2C19 CYP3A4 CYSLTR2 DAGLA DCUN1D1 DHCR7 DHFR DNM1 DOT1L DPP7 DPP8 DPP9 DRD2 DRD3 DRD4 DUSP23 DUSP3 DUT ECE1 EGFR ENPP2 EPAS1 EPHX2 ERAP2 ERBB2 ESR1 ESR2 EZH2 F10 F11 F13A1 F2 F2R F3 F7 FAAH FABP1 FABP3 FABP4 FABP5 FCGRT FDFT1 FDPS FFAR1 FGFR1 FGR FKBP1A FLT1 FNTA FNTB FOLH1 FPR1 FPR2 FPR3 FUT7 FYN G6PD GAK GBA1 GBA2 GGPS1 GHRL GHSR GLI1 GLI2 GLRA1 GLRA2 GLS GNAI1 GNAI3 GNAO1 GPBAR1 GPR119 GPR17 GPR35 GPR55 GRIN1 GRIN2B GRM5 GSK3A GSK3B GUSB HCAR2 HCRTR1 HCRTR2 HDAC1 HDAC10 HDAC11 HDAC2 HDAC3 HDAC4 HDAC5 HDAC6 HDAC7 HDAC8 HIF1A HIF1AN HMGCR HPGD HPRT1 HPSE HRH1 HRH2 HRH3 HRH4 HSD11B1 HSD11B2 HSD17B2 HSD17B3 HSP90AB1 HTR2A HTR2B HTR2C HTR6 HTR7 ICMT IDH1 IDO1 IDO2 IKBKB IL1B INSR ITGAE ITK JAK2 KCNA3 KCNA5 KCNH2 KCNK1 KCNK9 KDM1A KDM6B KDR KEAP1 KIF13A KIF1C KIT KLF5 KLK1 KLK6 LAP3 LCK LDHA LDHAL6B LDLR LGALS3 LIMK2 LNPEP LPAR2 LPAR3 MAOB MAP2K1 MAP2K5 MAP3K5 MAPK1 MAPK11 MAPK14 MAPK3 MAPT MARK3 MARK4 MC3R MC4R MC5R MCL1 MDM2 MERTK MET METAP1 MGLL MINK1 MMP1 MMP14 MMP19 MMP2 MMP3 MMP8 MMP9 MTOR MTTP NAAA NAMPT NDUFAB1 NDUFV1 NFE2L2 NFKB1 NMBR NOS2 NOS3 NOXA1 NPC1L1 NPSR1 NPY1R NPY5R NR1H2 NR1H3 NR1H4 NR1I2 NR1I3 NR2E3 NR3C1 NR3C2 NR4A1 NR4A2 NR5A1 NR5A2 NTF3 NTRK1 NTSR2 OGG1 OPRD1 OPRK1 OPRM1 OXTR P2RX2 P2RX4 P2RX7 P2RY1 P2RY12 PAFAH1B2 PDE10A PDE11A PDE3A PDE3B PDE4A PDE4B PDE4C PDE4D PDE6D PDE7A PDGFA PDGFRA PDGFRB PDPK1 PFKFB3 PGR PHF8 PIK3CB PIK3CD PIK3CG PIK3R1 PIK3R2 PIK3R5 PIN1 PLA2G10 PLA2G1B PLA2G2C PLA2G4A PLA2G5 PLAT PLB1 PLCG1 PNLIP POLA1 PPARA PPARD PPARG PPIA PRCP PREP PRKACA PRKACB PRKCA PRKCB PRKCD PRMT1 PRMT5 PRMT6 PRMT8 PROC PRSS1 PSEN2 PSMB1 PSMB9 PTAFR PTGDR2 PTGER1 PTGES PTGS1 PTGS2 PTK2B PTPN1 PTPN11 PTPN2 PTPN6 PTPRF PYGM QPCT QRFP RAF1 RARA RARB RARG RBP4 RELA RET ROCK2 RORA RORB RORC RPS6KA1 RPS6KC1 RXFP1 RXRA RXRB RXRG S1PR1 S1PR2 S1PR3 S1PR4 S1PR5 SAE1 SCARB1 SCD SCN2A SCN3A SCN4A SERPINA5 SERPINA6 SERPINE1 SIGMAR1 SIRT2 SLC18A2 SLC22A2 SLC22A8 SLC25A38 SLC2A1 SLC40A1 SLC43A3 SLC47A1 SLC5A1 SLC6A1 SLC6A15 SLC6A2 SLC6A3 SLC6A4 SLC6A5 SLC6A9 SLC9A1 SMO SMPDL3A SMPDL3B SOAT1 SOAT2 SPHK1 SPHK2 SQLE SRD5A1 SRD5A2 SREBF2 SSTR1 ST14 STAT3 STAT5B STING1 TACR1 TACR2 TACR3 TAOK1 TAOK3 TAS2R31 TBXA2R TBXAS1 TDP1 TDP2 TEK TERT TFPI TGM2 TLR4 TLR8 TMPRSS5 TMPRSS6 TNF TNIK TOP1 TOP2A TRIM24 TRPM8 TRPV1 TSHR TSPO TYMP TYMS UGT2B7 ULK1 ULK3 VDR WDR5 XDH

Column: mmc3.xlsx-Common_genes-AKT1
Genes (245): ABCB1 ABCG2 ACACA ACP1 ADA ADAM10 ADRA1B AGTR1 AHCY AKR1B10 AKR1C1 AKR1C2 AKR1C3 ALPL ANPEP APOB AR ATG4B ATIC AURKB AURKC BCAT2 BCHE BCL2 BCL2A1 BRD2 BRD4 CA12 CA9 CAMK2D CAPN1 CARM1 CASP6 CASP8 CCR2 CCR5 CD38 CDC25A CDC25C CDK1 CDK2 CDK5 CDK7 CFTR CHEK1 CHKA CNR1 CNR2 CSNK2A2 CTRC CTSB CTSD CTSG CTSK CTSL CXCR3 CXCR4 CYP19A1 CYP2A6 DCUN1D1 DHCR7 DHFR DPP8 DPP9 DUSP3 DUT EGFR EPAS1 EPHX2 ERAP2 ESR1 ESR2 EZH2 F13A1 F2R F3 FABP3 FABP4 FABP5 FDPS FGFR1 FLT1 FNTA FNTB FPR1 G6PD GHSR GLI1 GLI2 GLS GNAO1 GSK3A GSK3B HDAC1 HDAC10 HDAC2 HDAC3 HDAC4 HDAC6 HDAC7 HDAC8 HIF1A HIF1AN HPGD HPRT1 HPSE HSD17B2 HSP90AB1 HTR6 ICMT IDH1 IDO1 IDO2 IKBKB IL1B INSR ITGAE JAK2 KDM1A KDM6B KDR KEAP1 KIT KLF5 KLK1 LAP3 LCK LDHA LGALS3 LNPEP LPAR2 LPAR3 MAP2K1 MAP3K5 MAPK1 MAPK14 MAPK3 MARK3 MCL1 MDM2 MET METAP1 MGLL MMP1 MMP14 MMP2 MMP3 MMP9 MTOR NAMPT NDUFV1 NFE2L2 NFKB1 NOS2 NOS3 NR1H2 NR1H4 NR1I2 NR2E3 NR3C1 NR3C2 NR4A1 NR4A2 NTRK1 OGG1 P2RX7 P2RY1 PAFAH1B2 PDE4B PDGFRA PDGFRB PDPK1 PFKFB3 PGR PIK3CB PIK3CD PIK3CG PIK3R1 PIN1 PLA2G4A PLCG1 POLA1 PPARA PPARG PPIA PREP PRKACA PRKACB PRKCA PRKCB PRKCD PRMT1 PRMT5 PRMT8 PRSS1 PSMB9 PTGES PTGS1 PTGS2 PTK2B PTPN1 PTPN11 PTPN2 PTPN6 PTPRF PYGM RAF1 RARA RARB RELA RET ROCK2 RORC RPS6KA1 RXRA RXRB SAE1 SERPINE1 SHBG SIRT2 SLC2A1 SLC9A1 SOAT1 SPHK1 SQLE SRD5A1 ST14 STAT3 STAT5B TACR1 TEK TERT TGM2 TLR4 TLR8 TNF TOP1 TOP2A TRIM24 TRPV1 TSPO TYMP TYMS VDR WDR5
